Paper: PMC8119459
Gene lists read by software from the paper's tables and supplementary files (Rummagene). Names were converted to human gene symbols, whatever the organism studied; row order is not kept.

Column: 41467_2021_22966_MOESM4_ESM.xlsx-Figure_5a-Figure_5a
Genes (118): RPL17-C18orf32, RPL19, RARS1, NOP56, DDHD2, EXD2, SSB, RPL35A, CTSV, MTHFSD, HNRNPAB, VPS33B, KARS1, HADHB, RUVBL1, RPL32, LBR, COPB1, COPA, RPS2, ATP2A1, SLC25A10, MRPL2, FTSJ3, BTBD18, PSMD2, EEF2, EEF1B2, DCAF1, RPS27A, RPLP1, EPRS1, TPT1, TTN, IGFALS, SLC25A12, TECR, RPL36, COPG1, MIA2, DARS1, ACSS2, GLYR1, RPL10L, PHF20L1, SARM1, LRP2, GNL2, SPTBN1, RSBN1, SRSF1, DDB1, TUBB2A, ACSL3, ILK, LARP1B, RPS15, RPL27, NOP2, ACAT1, TPM1, RPL8, GNL3L, KPNB1, PRPF3, SFPQ, RPL37A, VRK1, CIZ1, SIK1, RRM1, PSMC3, IGF2BP1, SERPINI1, IPO5, RPA1, RPL27A, NPM3, ARPC4, MYL6, HNRNPA2B1, PIWIL1, DDX17, PARP1, LRP3, HADHA, CLTC, GSN, PGAM5, TTC14, NVL, PLAG1, RPS15A, PRPF39, GTPBP4, RBM15B, COPB2, PRDX2, RPLP2, CDY1, PRKRA, PSME3, H1-4, RPS17, PFN4, WDR5, RPL26, FBXL13, FLNA, IPO9, RPL21, DAZAP1, SH3KBP1, DICER1, AFG3L2, DKC1, PSMD3, HNRNPUL1

Column: 41467_2021_22966_MOESM4_ESM.xlsx-Figure_5a-Overlap_of_VCP_interactors_in_BioGrid_and_Hsap_orthologs_of_ZIKV_capsid_interactors
Genes (916): FLOT1, RPS27L, CUL2, MTMR7, PLRG1, UBE2M, VPS53, ATXN7, ABHD17C, GRWD1, NSFL1C, CHEK1, TMEM201, VIRMA, ITPR3, RPN1, UBB, PTPRA, PRPF19, EPPK1, FIGNL1, RNF4, ZBTB25, NUP214, COG5, FANCI, UBXN10, PDIA3, VCAM1, DOK2, SIK2, RHOA, BCLAF1, BRSK2, EIF4G2, CYFIP2, UBE4A, SRRM2, MAPK8IP2, PLEKHA4, PGLS, RNF126, MATR3, RPL23, CYLD, NIPSNAP1, ATP5ME, PTPRO, USO1, PRMT5, PON2, CNIH4, LMBR1L, RPS3A, DYNC1LI1, HDAC5, TOM1, NUP205, MAP7D3, SGK1, ALDH18A1, PLPP3, MTOR, WAC, CDC27, NUP107, FKBP15, UBA52, PPP1R11, ANAPC7, RAB14, HNRNPA1, MAGT1, SENP3, SUMF2, NNT, SHMT2, TIMM44, RNF103, PLAA, USP13, RPL22, UBA5, RDX, HSPA8, ACTC1, PINK1, CORO1C, CAAP1, SLIRP, PPFIBP1, NUB1, LAMP1, HSPB1, TNS3, BRIX1, RPS3, CASR, MKI67, RC3H1, RAB5IF, VCL, NDUFS1, NOD2, CCNB1, CDKN1A, ACTN1, SEC22B, RPS4X, DERL1, ADRB2, BAX, HK1, CLASP1, IP6K1, RRM2, NPM1, COX8A, F7, UBR4, COMMD1, RRBP1, COMMD6, TUBGCP2, PPT1, APOA1, TNPO3, DNAJB9, TAF6L, ITGB4, UBXN6, NTRK1, MDM2, COPS5, LRPPRC, RPS9, CYCS, PKM, RPA2, PSMC4, DNAAF5, YWHAH, CUL7, PTPRU, AKT1, ACTB, G3BP2, UBQLN1, MUL1, DTNB, SLX4, HDLBP, RRP12, ATAD3B, NUMA1, PIH1D1, CEP19, ARIH2, GABRA1, GTF3C1, ESS2, HOOK1, PDCD6, ARHGAP17, MRPL10, VAMP2, TRIM33, HSPA1A, RPS6, POLR2A, ISG15, TRIP12, HSPE1, CUL4A, PPP1R7, ATP6V1E1, PLBD2, WDR43, CCT7, SDF2L1, ATXN3, RNF19A, COPS3, FBXL2, TMEM129, EEA1, DIAPH3, ANKLE2, ST13, BCAR1, USP7, NUP62, PRNP, HIF1A, ALDH5A1, PGM2, FHOD1, EPSTI1, PPP1CC, ARFGAP2, BIK, ENTR1, EIF3K, DSTN, RAF1, KIFBP, VCPKMT, STAG2, CNBP, NEK2, MRTFB, CNOT8, IFT74, PDCD4, HMOX2, STYXL1, CHEK2, DDX54, SH2D1A, ZNF74, TOM1L1, PTGES3, RMP64, CALCOCO2, CCT6A, NMD3, DNM2, WDR82, MTMR14, PPP3CA, HEATR1, CSTF1, MDN1, HTT, HUWE1, ATG9A, CTNNBL1, GGA1, UBE2D1, UBC, KATNAL2, UBXN4, FCHSD2, RARA, DGCR6, NGLY1, NDUFS7, STIM1, ITPR1, BAG2, SYMPK, NOS2, LRBA, MED15, CEP55, NASP, TNIP2, PTPN11, IFT56, ATXN10, EPS8L1, OPTN, LRRC59, P2RY6, FLNB, FGF11, EYA3, HEY1, DGAT2, OS9, CFTR, PDCD10, ADSS2, WDR77, SYN3, ZNF326, NDUFA13, MON2, OTULIN, ATP5F1B, METTL17, HINT1, VPS50, HMGCR, NME2, UQCRC2, CRMP1, UBXN7, IDI1, ACTR1A, UQCRH, YWHAB, RPL29, WIPI2, COG4, GOLPH3L, NTAQ1, PDXP, TIMM23, CYC1, SH2D2A, CNOT10, MFN2, BCKDK, AP2M1, CCT8, CORO7, SOD1, NDUFV1, YWHAQ, CUL5, EWSR1, IRF2BP1, AIP, ABLIM1, ARIH1, TDP1, MAP2K1, PSMA6, KRT17, ESPL1, ANKHD1, NPLOC4, AR, LONP1, AP2B1, KDSR, SPAST, PSMA3, SNTB2, RFFL, TEX101, CILK1, ANXA7, TBC1D10B, AKTIP, IQGAP2, SNU13, MGMT, MT-CO2, RNF7, GZMK, HNRNPH3, ESR2, NT5DC1, SYF2, DYNC1LI2, STAM2, COMT, NSF, TMED10, RPS13, METTL14, DUSP9, TTC4, BRCA1, DNAJC10, HNRNPH2, DOCK7, DUX4, HNRNPK, P4HA1, UBASH3A, UBXN2A, UROD, NCOA1, HNF1A, RPS25, DNASE2, ERCC6, RBM25, BUD23, FN1, NDRG1, TRIM21, GLUL, HIP1R, KIF14, MAP1LC3B, RAB3GAP2, RECQL4, FUS, CCNF, SON, TBC1D9B, GRHPR, IQGAP3, RNMT, SLC25A13, YWHAG, INSIG1, TP53BP1, NDUFS3, DES, CIDEC, VPS18, COPZ1, PSMC5, PLK1, CALR, YAP1, GRB2, GSTZ1, GIGYF2, HLA-A, SEC24D, EZH2, PSMA1, AP3M1, BTRC, UBE2S, RBM23, MUS81, HSP90AB1, ANKRD13D, PRKCZ, ANLN, BCS1L, ATG5, RPL9, NFKB2, KCMF1, SLC15A3, BCKDHB, NFKBIA, EIF5A, CDK2AP1, TELO2, UNC93B1, PPARG, DDAH1, PIK3R3, RNF11, ADNP, TTR, SUMO2, POLR3C, OSGEP, PDK3, CLIC4, PTCRA, PSMF1, PTGS2, BRCC3, LNX1, ZFAND1, PSMA7, CLN6, ZFAND2B, CALU, ANXA5, ACACA, AP2A2, RELCH, VDAC2, HAUS4, ARPC2, PPP1R15B, TKT, STMN1, EPM2A, STUB1, SUMO1, CAB39, H1-10, PSMD4, CHMP4C, TMEM41B, ARF6, PPP1R18, NBEA, ACADSB, UBXN8, H2AJ, TTK, GSK3A, ABCC1, TBCD, CDC37, PEX19, RHBDD1, AASS, FBF1, NDUFS8, AP3D1, RNF115, CLTA, BRAT1, ARFGEF2, MKS1, ZNF778, LZIC, AP1G1, VCF1, GLUD1, MTAP, IMPA1, BAG6, CCDC8, SERPINA1, COPE, CAV2, WRNIP1, RNF2, NDUFV2, DERL2, TRIM25, PTPRM, FBXW11, WAPL, RAD23A, MYC, AURKB, ISYNA1, TUBB, ATP2A2, GGA2, GBF1, TUBB3, ALKBH5, RNF31, PPM1B, TPTE2, DAP3, PRKAG1, HDAC6, PRMT3, PRKCD, CMAS, ASPSCR1, WBP2, BCKDHA, OBSL1, PKN2, PCBP2, BSG, PRKN, CNOT12, YWHAZ, INS, CAPZB, NMT1, STK3, L3MBTL1, HLA-B, SNRPD1, DIO2, COQ8A, CENPH, AAR2, COX17, AP1B1, SLC3A2, CLGN, GTF3C3, MARK2, ATXN1, TRIM13, SPC24, HSPA5, NFX1, FBXO6, SAP18, PRC1, ZNF598, CCDC134, FANCD2, CDKN1B, ANKRD13A, NIFK, BARD1, LRIG1, SPAG9, BAIAP2L1, PHB1, CAV1, IQCB1, CTNNA1, INSIG2, CNOT2, COX7C, VIL1, PIK3C2B, BAD, TRA, MCM2, METTL3, POLR2B, SEC31A, SVIP, ERLIN1, SMARCA5, CDC25A, PTPN9, ACTN4, LYAR, CHMP4B, MAPK1, C2CD5, VIM, RCN1, RPS6KA1, TOMM34, PLEC, CDKN2AIP, PSPC1, NUDT2, STAT1, PPP2CB, PRPF4, TUBB2B, PNO1, ERP44, ACP3, RXRA, STIP1, RAB10, AGRN, PTPRH, PDXDC1, NEB, UBXN11, CDK1, WRAP73, AGR2, AKR1B1, ITFG1, CNOT9, RBBP4, DNAJB11, SESN2, H2AZ2, TARDBP, GOLGA3, GNA11, LNPK, INF2, AMFR, NOL6, CIP2A, UBXN2B, CTNND1, TRIP6, ULK3, SLC25A24, WNK1, DCAF7, ATG16L1, COPS7A, MRPS23, ANKZF1, UFD1, UBE4B, VCPIP1, TXN2, ESR1, FBXL19, KIF20A, PPP6C, PRPF8, HNRNPUL2, KDM3B, TPTE, CDK2, POLR2I, AVPR2, PTPN23, PSMA2, APPL1, CSNK2B, TMEM33, UBOX5, UBL4A, RNF185, DYNC1I2, TMPRSS13, MYO1D, RPS8, VASP, POLR1C, USP10, BCAT1, NKX2-1, TP53, TAX1BP1, EGLN3, SORD, XAF1, TP63, PEX1, RFC3, BID, FECH, CUL3, SND1, HSPA4, CORO1B, TMPO, ARHGEF2, SEL1L, SMARCC1, USP14, VAPA, VAPB, POFUT1, TLE3, APP, SFTPC, MSH4, ANXA2, EMC2, IQGAP1, THAP12, TFCP2, SCFD1, HSBP1, FAF1, POR, HSP90AA1, RNF8, IFT38, SELENOS, CUL4B, FSD1, ASPH, CRBN, CDK4, YOD1, TMED7, TOP1, CD4, HNRNPH1, ADSL, TGFBR2, RBFOX2, HEXIM1, CDKN2A, RPN2, LARP7, SIRT7, MTM1, IKBKE, PSMA4, CCDC124, NCAPH, NCDN, CSK, RPL7L1, ENTREP3, CASP9, FAM120A, SUZ12, UBL7, ARMCX3, HLA-DRB1, CDC42EP1, LMAN1, MAPK3, HPX, LSM2, EEF1A2, VBP1, TUBA1C, ERCC8, BCCIP, CCT5, PIK3R2, PRKAR2A, PHKG2, TPP1, KNTC1, VPS4B, CDC73, APOB, ITGB1, FBXO2, LMNB2, RABGAP1, HELLS, FERMT2, DDIAS, NME3, DNM3, NIPSNAP2, CANX, NOC2L, CP, MAP4K4, PTPN22, SMDT1, SKP1, UBAC2, ATP6V1A, MAP1LC3A, IRS4, UBQLN2, SUPT16H, CCT3, ARRB2, COX4I1, RFC5, COX7B, COMMD2, HERPUD1, EIF4A2, HAUS1, DNM1L, RAB11B, DLD, CRY2, SCD, PACRG, CNDP2, RBM8A, TRAF6, NUP58, CDC42EP4, PRPF31, SUPT6H, TERF2, SYVN1, ANXA11, KEAP1, MEPCE, GLB1, SLC43A3, ABCC3, DSP, ELAVL4, ANKRD13B, PARK7, ALS2, BLM, WDR20, LAMP2, SLC17A2, NDUFA6, DYNLRB1, SLC25A46, CD151, CACNA1C, CLCF1, WLS, U2AF2, TUBB4B, TIMCC, RIF1, EFTUD2, WRN, CD3D, SRSF11, MRPL39, LACTB, MGST3, DCAF11, SPRTN, RAB3GAP1, GTF3C5, SMURF1, HAX1, NF1, EMC8, GRIN2D, PRKAA1, ATRX, BIN3, VPS37B, SNX3, GSK3B, CCT4, UBE2J1, TRIM54, GET4, NFKB1, TPD52L2, NDUFA9, ELAVL1, HS1BP3, FAF2, PPP2CA, MCC, MAPK13, APOE, NACA2, G3BP1, NDUFA8, AUP1, NEMP1, BZW2, RANBP2, TCP1, MDP1, SELENOK, CASP7, NUP54, EMC1, RAB7A, MRPS18B, RCN2, RSU1, HTRA2, IFITM3, ITGA4, IFT88, NAPA, TSG101, UBXN1, RHBDL3, TMEM200C, UQCRC1, RYR3, COIL, MAGEA3, ACAA1, SRSF3, ETFDH

Column: 41467_2021_22966_MOESM4_ESM.xlsx-Figure_5a-Unnamed_2
Genes (33): LMNA, RPL6, RPL18A, YWHAE, SPTAN1, IPO4, RBM4, SEC16A, PPP2R1A, UBR5, RUVBL2, YBX1, ATAD3A, SLC25A3, PSMC1, RPL30, ADD1, PDHB, RPS11, TUFM, RPL24, CUL1, P4HB, TXNDC5, HSPD1, SEC13, MYO6, HSP90B1, SQSTM1, RPL13, CCT2, ZFR, PSMD1
